Paper: PMC11034927
Source: Rummagene, which extracts columns of genes from supplementary tables. Genes are given as human symbols even where the study used another organism, and not in the table's order.

Column: NIHMS1983602-supplement-Supplement_1.pdf-3-Predicted_TFs_WT
Genes (15): SRSF9, PAX3, MEF2A, HLF, LEF1, MYOD1, CEBPB, GCM2, NKX2-1, ZNF618, HMGA1, VSX2, ZEB1, PITX2, F10

Column: NIHMS1983602-supplement-Supplement_1.pdf-6-Predicted_TFs_Fig4plt
Genes (24): SUPT20H, WRNIP1, ELF2, ZNF410, ZNF436, JUN, SETX, CDC73, ZNF507, FXR1, TFEB, SETD7, HSD17B8, ZNF354B, TBX1, ZNF592, GTF2A2, CHAF1B, BARX1, NFKBIA, ZNF92, FOXR2, SNRNP70, PSMB5
